Source: Rummagene, which extracts columns of genes from supplementary tables. Genes are given as human symbols even where the study used another organism, and not in the table's order.

Genes (19): RIGI, CD4, JUN, MMP13, C7, IL15, TF, KCTD1, HSP90AA1, MRPL40, C3, B2M, EIF4E, CSF1, IL11, IRF1, C4B, CD83, HSPA8
Column: cox017.nxml--Assay_name
Caption: RNA expression of disease-associated microbes and host stress- and immune-related biomarkers (Miller et al., 20**1**)  Primer and probe sequences corresponding to stress and immunity biomarkers and three reference genes evaluated via qPCR on adult sockeye salmon (Oncorhynchus nerka)B2MC3CD4CD83HepIFNaIgMsIL-11IL-15IL-1RIRF1MHCIMHCII-BMMP13MxRIG-ISHOP21TFATP5G3-CC4BC7EIF4EKCTD1MCSFGR-2HSC70Hsp90JUN78d16.1COIL-P84-2MRPL40

Paper: PMC5569998
